Paper: PMC6689126
Gene lists read by software from the paper's tables and supplementary files (Rummagene). Names were converted to human gene symbols, whatever the organism studied; row order is not kept.

Column: cmar-11-7391.nxml--Gene_symbol
Caption: of 14 potential targets of miR-362-3p, miR-766-3p, and miR-6507-3p were upregulated in H460_TaxR cells (**Table 5**)  Differentially expressed genes in MAPT-subnetwork in paclitaxel-resistant NSCLC cellsUpregulated genes in H460_TaxR as compared with H460_ParentalMAPTAKT3GUCY1A2JUNCOL1A1WIPI2ENSASEMA4FOPN3NANOS1APBA2POFUT1ADAMTSL1Downregulated gene in H460_TaxR as compared with H460_ParentalSYT12
Genes (14): ADAMTSL1 AKT3 APBA2 COL1A1 ENSA GUCY1A2 JUN MAPT NANOS1 OPN3 POFUT1 SEMA4F SYT12 WIPI2
